Source: Rummagene, which extracts columns of genes from supplementary tables. Genes are given as human symbols even where the study used another organism, and not in the table's order.

Genes (10): MYPN, MYH6, MYOZ2, TNNT2, MLIP, RYR2, MYL7, PLN, ACTN2, TTN
Column: nihpp-2023.02.05.526322v1.nxml--Cardiomyocytes
Caption: of the top 1,000 most variable genes (the top 10 genes are shown in **Table 2**)  Gene expression profiles of diverse cell types in the heartMESTPLINPPARGFABP4GPAMFASNADIPOQCIDECDUSP4

Genes (9): PECAM1, KDR, FLT1, TPO, ERG, VWF, F8, CDH5, CD9
Column: nihpp-2023.02.05.526322v1.nxml--Endothelial
Caption: of the top 1,000 most variable genes (the top 10 genes are shown in **Table 2**)  Gene expression profiles of diverse cell types in the heartMESTPLINPPARGFABP4GPAMFASNADIPOQCIDECDUSP4

Genes (10): SCARA5, COL6A3, ABCA10, ABI3BP, COL4A4, VIT, MYH13, DDR2, NOX4, ACSM3
Column: nihpp-2023.02.05.526322v1.nxml--Fibroblasts
Caption: of the top 1,000 most variable genes (the top 10 genes are shown in **Table 2**)  Gene expression profiles of diverse cell types in the heartMESTPLINPPARGFABP4GPAMFASNADIPOQCIDECDUSP4

Genes (9): SNX31, AGT, ABCC9, UPB1, SLC12A2, ASTN1, AGAP2, DCBLD1, FRMD3
Column: nihpp-2023.02.05.526322v1.nxml--Pericytes
Caption: of the top 1,000 most variable genes (the top 10 genes are shown in **Table 2**)  Gene expression profiles of diverse cell types in the heartMESTPLINPPARGFABP4GPAMFASNADIPOQCIDECDUSP4

Genes (8): MYH11, SUSD5, LGR6, TAGLN, ITGA8, WFDC1, NTRK3, ZFHX3
Column: nihpp-2023.02.05.526322v1.nxml--Smooth_Muscle
Caption: of the top 1,000 most variable genes (the top 10 genes are shown in **Table 2**)  Gene expression profiles of diverse cell types in the heartMESTPLINPPARGFABP4GPAMFASNADIPOQCIDECDUSP4

Genes (10): LGMN, PLTP, LILRB5, MERTK, ATG7, RGL1, SLC18B1, MTSS1, NEURL2, BLVRB
Column: nihpp-2023.02.05.526322v1.nxml--Myeloid
Caption: of the top 1,000 most variable genes (the top 10 genes are shown in **Table 2**)  Gene expression profiles of diverse cell types in the heartMESTPLINPPARGFABP4GPAMFASNADIPOQCIDECDUSP4

Genes (8): CD4, CD2, CD8A, CD96, KAT2B, B2M, SLAMF6, CD53
Column: nihpp-2023.02.05.526322v1.nxml--Lymphoid
Caption: of the top 1,000 most variable genes (the top 10 genes are shown in **Table 2**)  Gene expression profiles of diverse cell types in the heartMESTPLINPPARGFABP4GPAMFASNADIPOQCIDECDUSP4

Genes (8): NEGR1, CSF3R, ERBB3, NCAM2, TRIM9, CLIC4, TMEM132B, SLC35F1
Column: nihpp-2023.02.05.526322v1.nxml--Neuronal_Progenitors
Caption: of the top 1,000 most variable genes (the top 10 genes are shown in **Table 2**)  Gene expression profiles of diverse cell types in the heartMESTPLINPPARGFABP4GPAMFASNADIPOQCIDECDUSP4

Genes (9): MEST, PLIN1, ADIPOQ, FASN, FABP4, PPARG, DUSP4, CIDEC, GPAM
Column: nihpp-2023.02.05.526322v1.nxml--Adipocytes
Caption: of the top 1,000 most variable genes (the top 10 genes are shown in **Table 2**)  Gene expression profiles of diverse cell types in the heartMESTPLINPPARGFABP4GPAMFASNADIPOQCIDECDUSP4

Paper: PMC9915735
